Paper: PMC10189495 (part 9 of 11)
Source: Rummagene, which extracts columns of genes from supplementary tables. Genes are given as human symbols even where the study used another organism, and not in the table's order.

Column: mmc7.xlsx-CACNA1C_wk4_2-gene
Caption: at a median FDR of 8.2e-4 (Figures 2A, 2B, S2A, S2B; Tables S5 and **S6**)  Table S6. Genoppi analysis results for the 19 IP-MS experiments that passed QC, related to Figure 2
Genes (998): ABAT ABLIM1 ABLIM2 ACAT2 ACIN1 ACLY ACOT7 ACOT9 ACSL3 ACTBL2 ACTC1 ACTG1 ACTL6B ACTN4 ACTR1A ACTR2 ACTR3 ADAR ADARB1 ADD1 ADD2 ADD3 ADGRL2 ADGRL3 AFAP1 AFDN AGAP1 AGAP3 AGTPBP1 AHCY AIM2 AKAP12 AKAP9 AKR1C1 ALB ALCAM ALDH18A1 ALDOA AMPH ANK1 ANK2 ANKFY1 ANXA2 AP2A1 AP2A2 AP2B1 AP2M1 AP3B1 AP3B2 AP3D1 AP3M1 AP3S1 APP AQR ARF1 ARF4 ARGLU1 ARHGAP21 ARHGDIA ARHGEF12 ARL6IP5 ARL8A ARPC1A ARPC2 ARPC3 ARPC4 ARPC5 ARPC5L ARVCF ATAD3A ATAD3B ATAT1 ATP1A3 ATP1B1 ATP2B1 ATP5F1A ATP5F1B ATP5F1C ATP5F1D ATP5ME ATP5PO ATP6V0A1 ATP6V0D1 ATP6V1A ATP6V1B2 ATP6V1D ATP6V1E1 ATP6V1H ATXN10 BANF1 BASP1 BCL2L2 BCLAF1 BIN1 BRWD3 BTBD17 BTF3L4 BUD31 C11orf98 C2CD2L C3 C4A CACNA1B CACNA1C CACNA2D1 CACNA2D3 CACNB2 CACNB3 CADM1 CALM2 CALML3 CAMK2B CAMK2D CAMK2G CAMKV CAMSAP2 CAMSAP3 CAND1 CANX CAP1 CAPZA1 CAPZA2 CAPZB CASK CCDC124 CCDC6 CCNY CCT2 CCT3 CCT4 CCT5 CCT6A CCT7 CCT8 CDC42 CDC5L CDH2 CDK5RAP2 CELF5 CELF6 CENPF CENPV CEP170 CEP68 CFL1 CFL2 CHD3 CHERP CHMP1A CHMP1B CHMP2A CHMP4B CHMP5 CHTOP CIRBP CKAP4 CKAP5 CKB CKMT1A CLASP1 CLASP2 CLIP2 CLTA CLTB CLTC CMAS CNTN1 CNTNAP1 CORO1C CORO2A CORO2B COTL1 CP CPNE3 CRABP1 CRACD CRBN CRIP2 CRMP1 CRNKL1 CS CSNK2A1 CTNNA2 CTNNB1 CTNNBL1 CTNND1 CTNND2 CTSD CTTN CWC25 CYFIP2 DAPK1 DBN1 DBT DCC DCD DCLK1 DCLK2 DCTN1 DCTN2 DCUN1D3 DCX DDAH2 DDX1 DDX17 DDX18 DDX39A DDX39B DDX3X DDX41 DDX5 DDX50 DDX56 DES DHX15 DHX29 DHX30 DHX9 DLAT DLD DLG5 DLST DMTN DNAH10 DNAH5 DNAJA1 DNAJC13 DNAJC6 DNM1 DNM1L DNM3 DOCK7 DPY30 DPYSL2 DPYSL3 DPYSL4 DPYSL5 DRC2 DSP DST DSTN DYNC1H1 DYNC1LI1 DYNLL1 DYNLL2 ECH1 ECHS1 EDC4 EDIL3 EEF1A2 EEF2 EFHD2 EFTUD2 EHD1 EIF2S1 EIF2S2 EIF2S3 EIF4A2 EIF4A3 ELAVL1 ELAVL2 ELAVL3 ELAVL4 ELOC ELOF1 EMD ENO1 ENO2 EPB41 EPB41L1 EPB41L3 EPB41L4B EPB41L5 EPRS1 ERC1 ERC2 ERH EWSR1 FARP1 FARSA FASN FAT1 FBXO41 FILIP1L FLII FLOT1 FLOT2 FMNL2 FMR1 FN3K FSCN1 FTSJ3 FUS FXR1 FXR2 FYN FYTTD1 G3BP2 GAB2 GABARAPL2 GAP43 GAPDH GAPDHS GDAP1 GDAP1L1 GDI1 GDI2 GFRA1 GIT1 GLB1 GLIPR2 GNA11 GNA13 GNAI1 GNAI2 GNAI3 GNAO1 GNAQ GNAS GNAZ GNB1 GNB2 GNG2 GNL3 GOLGA3 GPC2 GPHN GPI GRB2 GRIP1 GRK6 GRPEL1 GSK3B GSN GSTP1 GTF2B GTF2E2 GTF2I GTPBP4 H1-10 H1-3 H1-5 H2AC4 H2AX H2AZ1 H2BC15 H3-3A H3C1 H4C1 HADHA HADHB HBB HECTD4 HERC2 HK1 HLA-C HMGCR HNRNPA0 HNRNPA1 HNRNPA2B1 HNRNPA3 HNRNPAB HNRNPC HNRNPD HNRNPDL HNRNPF HNRNPH1 HNRNPH2 HNRNPH3 HNRNPK HNRNPL HNRNPM HNRNPR HNRNPU HNRNPUL1 HNRNPUL2 HP1BP3 HPX HRG HSBP1 HSD17B10 HSD17B12 HSD17B4 HSDL1 HSP90AA1 HSP90AB1 HSP90B1 HSPA12A HSPA1A HSPA4 HSPA5 HSPA8 HSPA9 HSPB1 HSPD1 HSPE1 HSPH1 IARS1 IDH1 IDH2 IGF2BP1 IGF2BP2 IGF2BP3 IGFBP5 IK ILF2 ILF3 INA IST1 ITM2C ITPR3 JAK1 JUP KALRN KCTD10 KCTD16 KCTD8 KHDRBS1 KHDRBS3 KIDINS220 KIF21B KIF2A KIF5A KIF5C KLC2 KPNA1 KPNA4 KPNA6 KPNB1 KRAS KRT1 KRT10 KRT13 KRT14 KRT16 KRT17 KRT18 KRT19 KRT2 KRT5 KRT6A KRT78 KRT8 KRT9 L1CAM LACTB LARP1 LDHA LDHB LETM1 LIG3 LIMA1 LIN7A LONP2 LRPPRC LRRC47 LRRC59 LRRFIP2 LSAMP LSM2 LSM3 LSM4 LSM6 LUC7L2 LY6H MACF1 MAGOHB MAP1A MAP1B MAP1LC3A MAP1LC3B MAP1S MAP2 MAP4 MAP4K4 MAP6 MAP7 MAP7D1 MAPK8IP3 MAPRE2 MAPRE3 MAPT MARCKS MARK1 MARK2 MATR3 MCF2L2 MDH2 MDK MED12L METTL17 MFAP1 MIB1 MICU3 MIPOL1 MPG MPRIP MRPL14 MRPL15 MRPL16 MRPL46 MRPS11 MRPS12 MSI2 MTCL3 MTFR1L MVP MYCBP2 MYEF2 MYH10 MYH11 MYH2 MYH9 MYL12A MYL12B MYL6 MYL6B MYO18A MYO1B MYO1C MYO5A NACA NAP1L1 NAP1L4 NAPB NAV1 NCAM1 NCOA5 NDUFS7 NEFH NEFL NEFM NES NGFR NIPSNAP1 NME1-NME2 NMT1 NOL12 NONO NOP16 NPM1 NRP1 NSD2 NSF NTM NTRK2 NUCLEOLIN NUDT16L1 NUMBL NUP88 OAT OGA OGDH ONECUT3 OPA1 OSBPL6 P2RX3 PABPC1 PABPC1L2A PABPC4 PAFAH1B3 PAK1IP1 PAK5 PALM PALM2AKAP2 PARK7 PARP1 PCBP1 PCBP2 PCDH18 PCDHA4 PCDHB15 PCDHB2 PCDHGB3 PCDHGB6 PCLO PCM1 PCMT1 PCNT PDCD6IP PDE4B PDE4DIP PDHA1 PDHB PDZD11 PES1 PFDN6 PFKL PFKM PFN1 PFN2 PGAM2 PGAM5 PGD PGK1 PHB1 PHB2 PHF5A PHF6 PHGDH PICALM PIDD1 PIP4K2A PIP4K2B PKM PLCB3 PLCB4 PLCD3 PLCXD2 PLD3 PLEC PLEKHA5 PLEKHA6 PLXNA1 PLXNA4 PNN PON1 POTEF POTEI POTEJ PPFIA2 PPIA PPIB PPIG PPIP5K1 PPP1CA PPP1CB PPP1CC PPP1R12A PPP1R18 PPP1R7 PPP1R9B PPP2CA PPP2R1A PPP2R2A PPP4R1 PQBP1 PRDX1 PRDX2 PRDX3 PRDX5 PRKACA PRKACB PRKAR2A PRKAR2B PRKDC PRKG2 PRKRA PRMT5 PRP4K PRPF19 PRPF31 PRPF40A PRPF8 PRPH PRPS1 PSIP1 PSMC3 PSMC5 PSMD12 PSMD2 PSMD3 PTBP1 PTBP2 PTBP3 PTN PTPN1 PTPRA PTPRF PTPRG PTPRS PUF60 PYGB RAB10 RAB11FIP2 RAB13 RAB14 RAB18 RAB1A RAB2A RAB35 RAB3C RAB5B RAB5C RAB6A RAB7A RABL6 RAC1 RAI14 RALA RALY RAN RAP1A RAP2C RAPGEF4 RBFA RBFOX2 RBM14 RBM17 RBM22 RBM25 RBM27 RBM39 RBM45 RBMS1 RBMX RBMXL1 RCN1 RCN2 RDX REPS1 RHOA RHOB RHOC RHOQ RNPS1 RO60 RPL10 RPL10A RPL11 RPL12 RPL13 RPL13A RPL15 RPL17 RPL18 RPL21 RPL22 RPL23 RPL23A RPL24 RPL26 RPL27A RPL28 RPL29 RPL3 RPL30 RPL31 RPL32 RPL34 RPL35 RPL36A RPL37A RPL38 RPL4 RPL5 RPL6 RPL7 RPL7A RPL7L1 RPL8 RPL9 RPLP0 RPLP1 RPLP2 RPN1 RPS10 RPS11 RPS12 RPS13 RPS14 RPS15 RPS15A RPS16 RPS17 RPS18 RPS19 RPS2 RPS20 RPS23 RPS24 RPS25 RPS26 RPS27A RPS28 RPS29 RPS3 RPS3A RPS4X RPS4Y1 RPS5 RPS6 RPS7 RPS8 RPS9 RPSA RRP12 RTCB RTN1 RTN4 RTRAF RUFY3 RUVBL1 RUVBL2 S100A7 SAFB SAFB2 SCAF1 SCN5A SCRN1 SDCBP SEC16A SEC63 SET SF3A1 SF3A2 SF3A3 SF3B1 SF3B2 SF3B3 SF3B4 SFPQ SFRP1 SFXN1 SFXN3 SGPL1 SHTN1 SIPA1L2 SLC25A11 SLC25A12 SLC25A13 SLC25A3 SLC25A5 SLC25A6 SLC4A10 SLC4A4 SLC4A7 SLC4A8 SLC9A6 SLC9A7 SLIT1 SLX9 SMOC2 SMU1 SNAP25 SNAP91 SNCG SNRNP200 SNRNP40 SNRPA1 SNRPB SNRPB2 SNRPD3 SNRPE SNW1 SON SORBS1 SORBS2 SOS1 SPECC1L SPTAN1 SPTBN1 SPTBN2 SPTBN5 SRC SRCIN1 SREK1 SRP14 SRP9 SRRM1 SRRM2 SRRT SRSF1 SRSF10 SRSF3 SRSF7 SRSF9 SSBP1 SSBP3 ST13 STAU1 STAU2 STIP1 STMN1 STMN2 STOML2 STRBP STT3B STXBP1 SUB1 SUCLA2 SUGP2 SVIL SYNCRIP SYNE1 SYNE2 SYNM SYP SYT1 SYT11 SYT2 SYT4 SYT7 TAF15 TAGLN3 TANC2 TARDBP TBC1D10B TCOF1 TCP1 TEX15 TF TFAM TFRC TGFBI THBS1 THOC2 THOC3 THOC5 THRAP3 THSD7A THY1 THYN1 TMA16 TMED9 TMEFF1 TMOD1 TMOD2 TMOD3 TNFRSF10B TNIK TOP1 TPI1 TPM1 TPM3 TPM4 TRA2A TRA2B TRAF3 TRIM2 TRIM21 TRIM3 TRIM46 TRIM71 TRIO TRMT10C TSC2 TSLIG3A TSR1 TTN TUBA1A TUBA4A TUBB TUBB1 TUBB2A TUBB2B TUBB3 TUBB4A TUBB4B TUBB6 TUBG1 TUFM TXN U2SURP UBA1 UBASH3B UCHL1 UNC5C UPF3B VAMP2 VANGL2 VAT1 VAT1L VCP VDAC1 VDAC2 VDAC3 VGF VIM VPS35 VPS4A VPS4B VTA1 WBP11 WDR1 WDR11 WDR47 WDR77 XPR1 XRCC5 XRCC6 YBX1 YES1 YLPM1 YTHDC1 YWHAB YWHAE YWHAG YWHAH YWHAQ YWHAZ ZC2HC1A ZCCHC3 ZFHX3 ZFR ZNF326 ZNF593 ZNF787

Column: mmc7.xlsx-CACNA1C_wk7-gene
Caption: at a median FDR of 8.2e-4 (Figures 2A, 2B, S2A, S2B; Tables S5 and **S6**)  Table S6. Genoppi analysis results for the 19 IP-MS experiments that passed QC, related to Figure 2
Genes (896): A2M AARS1 ABCA1 ABCA3 ACAT1 ACAT2 ACLY ACOT7 ACSL4 ACTA1 ACTB ACTG1 ACTR1A ACTR3 ACVR1B ACVR2A ADAM10 ADAM12 ADCY8 ADD1 ADD2 ADGRL1 ADGRL2 ADGRL3 AFDN AGAP1 AGAP3 AGPS AK1 AKAP12 AKAP9 ALB ALCAM ALDOA ALDOC ALK ANK2 ANK3 ANO2 ANXA2 ANXA6 AP2A1 AP2A2 AP2B1 AP2M1 AP2S1 AP3D1 APLP1 APLP2 APP ARF1 ARF4 ARF6 ARG1 ARGLU1 ARHGDIA ARL6IP1 ARL6IP5 ARL8A ARL8B ARPC2 ARPC3 ARPC4 ASIC1 ASTN1 ATAD3A ATAD3C ATAT1 ATL1 ATP1A3 ATP1B1 ATP1B3 ATP2B1 ATP2B2 ATP2B3 ATP2B4 ATP2C1 ATP5F1A ATP5F1B ATP5F1C ATP5F1D ATP5MF ATP5PB ATP5PD ATP5PO ATP6V0A1 ATP6V0D1 ATP6V1A ATP6V1B2 ATP6V1E1 ATP6V1H ATP8A1 ATP8A2 ATP9A AUH AZGP1 BASP1 BCAM BDNF BMPR2 BRINP3 BTF3L4 C4A CACNA1C CACNA2D1 CACNB1 CACNB3 CADM1 CADM3 CALM1 CALML5 CALR CAMK2B CAMK2D CAMK2G CAMKV CAND1 CANX CAP1 CAPZA1 CAPZA2 CAPZB CASK CASP14 CAT CCT2 CCT3 CCT4 CCT5 CCT6A CCT7 CCT8 CD200 CD81 CDC42 CDC50A CDC5L CDH2 CDSN CELSR3 CEP170 CFL1 CHMP4B CIRBP CKAP4 CKAP5 CKB CLASP1 CLASP2 CLSTN3 CLTB CLTC CMAS CMIP CNDP2 CNR1 CNRIP1 CNTF CNTN1 CNTNAP1 CNTNAP5 COPS4 CORO1A CORO1C COTL1 CPE CRABP1 CRIP2 CRMP1 CS CSNK1G3 CSNK2A1 CSNK2B CSTA CTNNA2 CTNNB1 CTNND1 CTNND2 CTSD CXADR CYFIP2 DAAM1 DBN1 DCD DCHS1 DCLK1 DCLK2 DCTN2 DCX DCXR DDAH2 DDX1 DHCR7 DISP2 DLG5 DLST DNAJA1 DNAJA2 DNER DNM1L DNM3 DPYSL2 DPYSL3 DPYSL4 DPYSL5 DSC1 DSC3 DSG1 DSP DSTN DTD1 DYNC1H1 DYNC1I2 DYNC1LI1 DYNLL1 ECEL1 ECHS1 EDIL3 EEF1A1 EEF1A2 EEF1B2 EEF1G EEF2 EHD1 EHD3 EIF2S1 EIF2S2 EIF2S3 EIF5B ELAVL2 ELAVL3 ELAVL4 ENO1 ENO2 EPB41 EPB41L3 EPHA3 EPHA4 EPHA5 EPHA6 EPHA7 EPHA8 EPHB1 EPHB2 ERC1 ERH FABP5 FAM171A2 FAM171B FARP1 FASN FAU FCF1 FGF13 FH FICD FLG FLG2 FLOT1 FLOT2 FSCN1 FSD1 FYN GANAB GAP43 GAPDH GAPDHS GDAP1 GDI1 GDI2 GFRA1 GLRX GNA11 GNA13 GNAI1 GNAI2 GNAI3 GNAO1 GNAQ GNAS GNAZ GNB1 GNB2 GNB4 GNG2 GNL3 GOLGA3 GOT2 GPC2 GPI GPRIN1 GRB2 GRID1 GRN GSK3B GSTP1 GTF2B H1-0 H1-10 H1-2 H1-5 H2AC4 H2AX H2AZ1 H2BC15 H4C1 HACD3 HADHA HADHB HBB HECA HINT1 HK1 HLA-A HLA-C HNRNPA1 HNRNPC HNRNPD HNRNPH1 HNRNPH2 HNRNPK HNRNPL HNRNPM HNRNPR HNRNPU HPX HRNR HS6ST1 HS6ST2 HSBP1 HSD17B10 HSD17B12 HSD17B4 HSP90AA1 HSP90AB1 HSP90B1 HSPA12A HSPA4 HSPA5 HSPA8 HSPA9 HSPD1 HSPE1 HSPH1 HYOU1 IDH1 IDH2 IFNGR1 IGF2BP1 IGF2BP2 IGF2BP3 IGFBP5 IGSF3 IL1RAP IL6ST ILF3 IMMT INA ISLR2 ITFG1 ITGB1 ITM2B ITM2C ITPR3 JAK1 JUP KHDRBS1 KIDINS220 KIF21A KIF2A KIF5B KIF5C KIRREL3 KPNA6 KPNB1 KPRP KRAS KRT1 KRT10 KRT14 KRT16 KRT17 KRT19 KRT2 KRT23 KRT3 KRT33B KRT5 KRT6A KRT6C KRT73 KRT77 KRT78 KRT8 KRT80 KRT86 KRT9 L1CAM LAPTM4B LDHA LDHB LGALS7 LGI2 LIFR LIN7A LINGO1 LONP2 LRRC47 LRRC59 LRRC8A LRRN3 LRSAM1 LSS LYPLA2 MAP1A MAP1B MAP1LC3A MAP1LC3B MAP1S MAP2 MAP4 MAP6 MAP7 MAP7D1 MAPK8 MAPRE1 MAPRE2 MAPT MARCKS MARCKSL1 MARK1 MATR3 MDH1 MDH2 MDK MEAK7 MET MINAR1 MIPOL1 MMP24 MRPL22 MRPL30 MRPL33 MRPS12 MTCL3 MTFR1L MTPN MTX2 MUC16 MYH10 MYH9 MYL12A MYL6 MYO18A MYO5A NACA NAGK NAPB NCAM1 NCAM2 NCCRP1 NCKAP1 NCS1 NDRG4 NECAP1 NEDD4L NEFH NEFL NEFM NEO1 NES NGFR NIPSNAP1 NLGN2 NLGN4X NME1-NME2 NMT1 NNT NONO NOP16 NPEPPS NPM1 NRAS NRP1 NRP2 NRXN2 NSF NSG1 NSG2 NTRK2 NTRK3 NUMBL OGA OGDH OLA1 OPA1 OSBPL8 OTUB1 OXCT1 OXNAD1 P2RX3 P4HB PABPC1 PABPC4 PAFAH1B1 PAFAH1B2 PAFAH1B3 PALM PARK7 PCBP1 PCBP2 PCDH1 PCDH17 PCDH18 PCDH19 PCDHA1 PCDHA12 PCDHA2 PCDHA4 PCDHAC2 PCDHB10 PCDHB14 PCDHB15 PCDHB2 PCDHB5 PCDHGA10 PCDHGA3 PCDHGA6 PCDHGB4 PCDHGB6 PCDHGC4 PCM1 PCMT1 PCSK1N PDCD6IP PDHB PDIA3 PEBP1 PFDN5 PFKM PFKP PFN1 PFN2 PGAM1 PGD PGK1 PHB1 PHB2 PICK1 PIN1 PIP4K2A PIP4P1 PKM PKP1 PLCB1 PLD3 PLEC PLEKHO1 PLPPR1 PLPPR3 PLXNA1 PLXNA3 PLXNA4 PODXL2 PON1 PPIA PPIB PPP1CB PPP2CA PPP2R1A PPP2R2A PPP3CA PRDX1 PRDX2 PRDX3 PRDX5 PRDX6 PREP PRKACA PRKACB PRKAR1A PRKAR2A PRKAR2B PRKRA PRP4K PRPH PRSS1 PSMD12 PSMD8 PTK7 PTN PTPN1 PTPRA PTPRD PTPRF PTPRG PTPRJ PTPRN PTPRN2 PTPRO PTPRR PTPRS PYGB RAB10 RAB11B RAB14 RAB1A RAB1B RAB21 RAB2A RAB35 RAB39B RAB3A RAB3B RAB3C RAB4A RAB4B RAB5A RAB5B RAB5C RAB6A RAB6B RAB7A RAC1 RAC3 RALA RAN RAP1B RAP1GDS1 RAP2C RBBP6 RBFA RBM39 RBP1 RCN2 RDX RET RHOA RHOB RHOC RHOQ RNF130 RNF150 ROBO1 ROBO2 RP9 RPL10 RPL10A RPL11 RPL12 RPL13 RPL14 RPL15 RPL17 RPL19 RPL21 RPL22 RPL23 RPL23A RPL24 RPL26 RPL27A RPL28 RPL3 RPL30 RPL31 RPL32 RPL35 RPL36A RPL37A RPL38 RPL4 RPL6 RPL7 RPL8 RPL9 RPLP0 RPLP1 RPLP2 RPN1 RPN2 RPS10 RPS11 RPS13 RPS14 RPS15 RPS15A RPS16 RPS17 RPS18 RPS19 RPS2 RPS20 RPS23 RPS24 RPS25 RPS26 RPS27A RPS27L RPS28 RPS29 RPS3 RPS3A RPS4X RPS4Y1 RPS5 RPS6 RPS7 RPS8 RPS9 RPSA2 RRAS2 RRP12 RSPO2 RTN1 RTN4 RUFY3 S100A8 S100A9 SBF1 SBSN SCCPDH SCN2A SCN3A SCN3B SCN8A SCN9A SCRN1 SDCBP SEMA4C SEMA4F SERPINB12 SERPINE2 SFPQ SFRP1 SFXN3 SGCE SGPL1 SKP1 SLC18A3 SLC1A2 SLC22A17 SLC25A1 SLC25A11 SLC25A12 SLC25A13 SLC25A18 SLC25A22 SLC25A3 SLC25A4 SLC25A5 SLC25A6 SLC2A14 SLC3A2 SLC43A2 SLC4A10 SLC4A8 SLIT1 SLIT2 SLITRK1 SLITRK3 SMOC2 SMPD3 SNAP25 SNAP91 SNCA SNCG SNX12 SNX3 SOD1 SON SPINT2 SPRR1B SPTAN1 SPTBN1 SPTBN2 SRC SRCIN1 SRP9 SRRM1 SRRM2 ST13 STIP1 STMN1 STMN2 STUB1 STX12 STX1A STX1B STX7 STXBP1 SUCLA2 SUCLG1 SV2A SYN1 SYNCRIP SYNGR3 SYNM SYT1 SYT11 SYT13 SYT2 SYT3 SYT4 SYT5 SYT7 TAC1 TAGLN3 TAOK2 TBC1D10B TBCB TCP1 TENM1 TENM4 TF TFAM TFRC TGM3 THBS1 THSD7A TKT TMA16 TMEFF1 TMEFF2 TMEM132A TMEM132E TMEM200A TMOD2 TMSB4X TNFRSF21 TNIK TOLLIP TOMM70 TOP1 TPI1 TPM1 TPM2 TPM3 TRIM2 TRIM21 TRIM3 TRMT61B TSR1 TTN TUBA1A TUBA1B TUBB TUBB2A TUBB2B TUBB3 TUBB4A TUBB4B TUFM TXN TYRO3 UBA1 UBASH3B UBE2N UBR4 UCHL1 UNC5C UNK UQCRC2 USP5 VAMP2 VANGL2 VAPA VAT1 VAT1L VCP VDAC1 VDAC2 VDAC3 VGF VIM VPS35 WBP11 WDR1 WDR37 WDR47 WWP2 XPR1 XRCC5 XRCC6 YARS1 YBX1 YWHAB YWHAE YWHAG YWHAH YWHAQ YWHAZ ZC2HC1A ZCCHC17 ZDHHC9 ZNF593

Column: mmc7.xlsx-CUL3_wk7-gene
Caption: at a median FDR of 8.2e-4 (Figures 2A, 2B, S2A, S2B; Tables S5 and **S6**)  Table S6. Genoppi analysis results for the 19 IP-MS experiments that passed QC, related to Figure 2
Genes (311): ABLIM1 ACOT7 ACTA1 ACTB ACTG1 ACTN4 ACTR3 ADD1 ADD2 AGAP1 ALDOA ANK2 ANXA2 AP3B2 AP3D1 AP3M1 AP3S1 ARF1 ARPC1A ARPC2 ARPC3 ARPC4 ATAT1 ATP1A3 ATP1B1 ATP5F1A ATP5F1B ATP5F1C ATP5PO ATP6V0A1 ATP6V1A ATP6V1B2 BASP1 BTBD1 CALM1 CALML5 CAMK2B CAMK2D CAMK2G CAMKV CAPZA1 CAPZA2 CAPZB CCT5 CCT7 CDC42 CDH2 CFL1 CKB CLTC CMAS CNTN1 CNTNAP1 COPS2 COPS3 COPS4 COPS5 COPS6 COPS7A COPS7B COPS8 CORO1C CORO2A CORO2B CRIP2 CRMP1 CTNNA2 CTNNB1 CTNND1 CTNND2 CUL3 DBN1 DCD DCLK1 DCX DPYSL2 DPYSL3 DPYSL5 DSC1 DSG1 DSP DYNC1H1 DYNLL2 EEF1A2 EFHD2 EIF2S1 EIF5A ENO1 ENO2 EPB41 EPB41L1 EPB41L3 ERC1 FARP1 FAU FLII FMNL2 FSCN1 FTSJ3 GAP43 GAPDH GAPDHS GNAO1 GNAS GNB1 GNB2 GPS1 GRB2 GSTP1 GTPBP4 H1-10 H1-4 H2AC4 H2AZ1 H2BC15 HM13 HSBP1 HSP90AA1 HSP90AB1 HSPA12A HSPA5 HSPA8 HSPA9 HSPD1 HSPE1 IDH1 IDH2 IGFBP5 INA JUP KIDINS220 KIF21B KIF2A KIF5C KLHL42 KPRP KRT8 L1CAM LRRC59 LRRFIP2 MAP1A MAP1B MAP1LC3A MAP2 MAP4 MAP6 MAP7 MAP7D1 MAPT MARK1 MARK2 MDH2 MDK MPRIP MRPL14 MRPL15 MRPL16 MRPL33 MRPS12 MYH10 MYH9 MYL12A MYL6 MYL6B MYO18A MYO1B MYO1C MYO5A NCAM1 NEFH NEFL NEFM NES NME1-NME2 NMT1 NOP16 PAFAH1B3 PCDHB16 PCDHGB6 PCMT1 PES1 PFN1 PFN2 PGAM2 PGK1 PKM PLEC PLEKHA5 PLXNA4 POTEE POTEJ PPIA PPP1CA PPP1R9B PRDX1 PRDX2 PRKAR2B PRP4K PRPH PTN RAB15 RAB3A RAB5C RAB7A RABL6 RAC1 RAI14 RALA RBM39 RHOC RPL10 RPL11 RPL17 RPL22 RPL23 RPL23A RPL24 RPL26 RPL27A RPL31 RPL35 RPL36A RPL37A RPL38 RPL9 RPN1 RPS10 RPS11 RPS13 RPS14 RPS15 RPS15A RPS16 RPS17 RPS18 RPS19 RPS2 RPS20 RPS23 RPS24 RPS25 RPS26 RPS27A RPS28 RPS29 RPS3 RPS3A RPS4X RPS4Y1 RPS5 RPS6 RPS7 RPS8 RPS9 RSPO2 RUFY3 S100A8 S100A9 SERPINB12 SFRP1 SLC25A5 SLC25A6 SLIT1 SMOC2 SNAP91 SNCG SPTAN1 SPTBN1 SPTBN2 SRCIN1 SRP14 SRP9 SRRM1 STMN2 SYNM SYT1 SYT11 SYT2 TBC1D10B TCOF1 TFAM THSD7A TMA16 TMOD1 TMOD2 TNIK TOP1 TPM1 TPM2 TPM3 TRIM21 TRIM3 TSR1 TUBA1A TUBA1B TUBB TUBB2A TUBB2B TUBB3 TUBB4A TUBB4B TXN UBA1 UCHL1 VGF VIM YWHAE YWHAG YWHAH YWHAZ ZC2HC1A

Column: mmc7.xlsx-HCN1_wk2-gene
Caption: at a median FDR of 8.2e-4 (Figures 2A, 2B, S2A, S2B; Tables S5 and **S6**)  Table S6. Genoppi analysis results for the 19 IP-MS experiments that passed QC, related to Figure 2
Genes (897): ABAT ABCA13 ABLIM1 ABLIM2 ABLIM3 ACAT2 ACLY ACOT7 ACSL4 ACTA1 ACTB ACTBL2 ACTG1 ACTL6B ACTN1 ACTN2 ACTN4 ACTR10 ACTR1A ACTR2 ACTR3 ACTR3B ACVR1B ADD1 ADD2 ADD3 ADGRL3 AFAP1 AFDN AGAP1 AGAP3 AJM1 AKAP11 AKAP13 AKAP9 ALB ALDH18A1 ALYREF ANK1 ANK2 ANK3 ANKRD28 ANO2 ANXA2 AP2A1 AP2A2 AP2B1 AP2M1 AP3B2 AP3D1 APC2 APLP2 APOB APP ARGLU1 ARHGAP21 ARHGEF11 ARID3A ARID3B ARL8A ARL8B ARPC1A ARPC2 ARPC3 ARPC4 ARPC5 ARPC5L ARVCF ASAP1 ATAD3A ATP1A3 ATP1B1 ATP2B1 ATP5F1A ATP5F1B ATP5F1C ATP5MF ATP5MG ATP5PB ATP5PO ATP6V1A ATP6V1B2 ATP9A AZGP1 B3GALT2 BASP1 BCAS2 BCAT1 BCLAF1 BCO1 BTK C12orf57 C1QBP C1orf35 C2CD3 C3 CACNA2D1 CALM1 CALML3 CALML5 CAMK2D CAMK2G CAMKV CAMSAP2 CAMSAP3 CAND1 CANX CAP1 CAPRIN1 CAPZA1 CAPZA2 CAPZB CASK CASP14 CCDC88A CCDC88C CCT2 CCT3 CCT4 CCT5 CCT6A CCT7 CCT8 CDC42 CDC42BPB CDC5L CDH2 CENPV CEP170 CFL1 CFL2 CHMP1A CHMP1B CHMP2A CHMP3 CHMP4A CHMP4B CHMP5 CHRNA3 CHRNB4 CHTOP CIRBP CKAP4 CKAP5 CKB CLASP1 CLASP2 CLIP2 CLTA CLTB CLTC CMAS CMPK1 CNOT12 CNTNAP1 COPG2 CORO1C CORO2A CORO2B CPEB4 CRABP1 CRACD CRMP1 CSNK1A1 CSNK2A1 CSTF2 CTNNA1 CTNNA2 CTNNB1 CTNNBL1 CTNND1 CTNND2 CTSD CTTN CWC15 CYFIP2 DAAM1 DAB2IP DAPK1 DARS1 DBN1 DCD DCLK1 DCTN1 DCTN2 DCTN3 DCTN4 DCTN5 DCX DCXR DDAH2 DDX1 DDX17 DDX23 DDX3X DDX41 DDX5 DES DHX15 DHX29 DHX9 DICER1 DLG1 DLG4 DLG5 DMTN DNAJA1 DNAJA2 DNER DNM1L DOCK11 DOCK7 DPY30 DPYSL2 DPYSL3 DPYSL5 DSG1 DSP DST DSTN DYNC1H1 DYNLL1 DYNLL2 DYNLT1 EDC4 EDIL3 EEF1A1 EEF2 EFHD2 EFTUD2 EHD1 EIF2B1 EIF4A1 EIF4A3 EIF5A ELAVL2 ELAVL3 ELAVL4 ELOC ELOF1 ENAH ENO1 EPB41 EPB41L3 EPB41L5 EPHA5 EPRS1 ERC1 ERC2 ERH EWSR1 FAM89B FARP1 FARSA FASN FAU FBXO41 FHOD3 FLG FLG2 FLII FLNC FLOT1 FLOT2 FMNL2 FMR1 FRMD4A FRY FRYL FSCN1 FSD1 FSIP2 FTSJ3 FUS FUT7 FXR1 FYN G3BP2 GABARAP GABARAPL2 GAK GAP43 GAPDH GAS2L3 GDI2 GFRA1 GFRA2 GLIPR2 GNA11 GNA12 GNA13 GNAI1 GNAI2 GNAI3 GNAO1 GNAQ GNAS GNAZ GNB1 GNB2 GNL3 GOLGA4 GPC2 GPRIN1 GPX1 GRAMD1A GRB2 GRIP1 GRN GRSF1 GSK3B GSN GSTP1 GTF2I H1-0 H1-10 H1-2 H1-3 H1-4 H1-5 H2AC7 H2AX H2AZ1 H2BC15 H3-3A H3C1 H3C15 H4C1 HCN1 HCN2 HCN3 HCN4 HECTD1 HERC1 HERC2 HIP1R HNRNPA1 HNRNPA2B1 HNRNPA3 HNRNPC HNRNPD HNRNPF HNRNPH1 HNRNPH2 HNRNPH3 HNRNPK HNRNPL HNRNPM HNRNPR HNRNPU HNRNPUL2 HP1BP3 HSBP1 HSD17B10 HSD17B12 HSP90AA1 HSP90AB1 HSP90B1 HSPA12A HSPA5 HSPA8 HSPA9 HSPB1 HSPD1 HSPH1 HUWE1 IARS1 IDH1 IFIT3 IGF1R IGF2BP1 IGF2BP2 IGF2BP3 ILF2 ILF3 INA IQSEC1 ITM2C JAK1 JAKMIP1 JAKMIP2 JUP KALRN KARS1 KCTD16 KCTD7 KHDRBS1 KIDINS220 KIF21B KIF26A KIF2A KIF3A KIF5A KIF5B KIF5C KIFAP3 KIRREL3 KLC2 KNTC1 KPNB1 KPRP KRAS KRT1 KRT10 KRT14 KRT16 KRT17 KRT18 KRT19 KRT2 KRT31 KRT34 KRT36 KRT4 KRT5 KRT6C KRT73 KRT77 KRT78 KRT8 KRT80 KRT9 L1CAM LACTB LCN1 LDHB LIG3 LIMA1 LIMCH1 LIN7A LIX1L LLPH LMO7 LNPEP LRCH2 LRCH4 LRPPRC LRRC49 LRRC59 LRRFIP1 LRRFIP2 LSAMP LZTS1 LZTS2 MACF1 MACROH2A1 MAP1A MAP1B MAP1LC3B MAP1S MAP2 MAP4 MAP4K4 MAP6 MAP7 MAP7D1 MAPK8IP1 MAPK8IP2 MAPK8IP3 MAPRE1 MAPRE2 MAPRE3 MAPT MARK1 MARK2 MATR3 MCCC2 MCRS1 MCTP2 MDH2 MDK METTL17 MIA3 MIB1 MICAL3 MOAP1 MPG MPRIP MRPL14 MRPL22 MTCL2 MTCL3 MTUS2 MVP MYCBP2 MYEF2 MYH10 MYH11 MYH13 MYH7B MYH9 MYL12A MYL12B MYL6 MYL6B MYL9 MYO18A MYO1B MYO1C MYO1D MYO5A MYO6 MYO9A NACA NAP1L1 NAP1L4 NAT10 NAV1 NAV2 NCAM1 NDEL1 NEFH NEFL NEFM NES NF2 NGFR NME1-NME2 NMT1 NOL12 NONO NOP16 NPM1 NRP1 NSF NSG1 NSG2 NUCLEOLIN NUMA1 OPA1 OSBPL6 OSBPL8 P2RX3 PABPC1 PABPC4 PAFAH1B3 PAK5 PALM PALM2AKAP2 PARK7 PARP1 PCBP1 PCBP2 PCDHA8 PCDHB15 PCDHB2 PCDHB7 PCDHGB6 PCM1 PCMT1 PCNT PDCD6IP PDE4DIP PDIA3 PDZD11 PEAK1 PES1 PEX14 PEX5L PFKM PFN1 PFN2 PGAM5 PGK1 PHB1 PHB2 PHF6 PHGDH PIP PKM PKP4 PLCB1 PLCB4 PLD3 PLEC PLEKHA5 PLEKHA6 PLEKHO1 PLXNA4 PMEL PNMA1 POLDIP3 POTEF POTEI POTEJ PPFIA2 PPIA PPP1CA PPP1CB PPP1CC PPP1R12A PPP1R12B PPP1R12C PPP1R18 PPP1R9A PPP1R9B PPP2CA PPP2R1A PPP3CC PPP6C PRDX1 PRDX2 PRDX5 PRKAR2A PRKAR2B PRKG2 PRKRA PRP4K PRPF19 PRPF3 PRPF4 PRPF6 PRPF8 PRPH PRR36 PSAP PSMC1 PSMC3 PSMC4 PSMC5 PSMD1 PSMD11 PSMD12 PSMD2 PSMD3 PSMD4 PTN PTPRA PTPRS PYGB PYGM RAB10 RAB14 RAB1A RAB2A RAB35 RAB3A RAB6A RAB7A RABL6 RAC1 RAI14 RALB RALY RAN RAP1B RAP1GDS1 RASAL2 RBBP6 RBM14 RBM25 RBM39 RBMX RCN1 RCN2 RHOA RHOB RHOC RHOQ RHOT1 RIMS2 RNPS1 ROBO2 RPL10 RPL10A RPL11 RPL12 RPL13 RPL13A RPL14 RPL15 RPL17 RPL18 RPL18A RPL19 RPL21 RPL22 RPL23 RPL23A RPL24 RPL26 RPL27 RPL27A RPL28 RPL3 RPL30 RPL31 RPL32 RPL34 RPL35 RPL35A RPL36A RPL37A RPL38 RPL39 RPL4 RPL5 RPL6 RPL7 RPL7A RPL8 RPL9 RPLP0 RPLP1 RPLP2 RPN1 RPN2 RPS10 RPS11 RPS12 RPS13 RPS14 RPS15 RPS15A RPS16 RPS17 RPS18 RPS19 RPS2 RPS20 RPS23 RPS24 RPS25 RPS26 RPS27A RPS28 RPS29 RPS3 RPS3A RPS4X RPS4Y1 RPS5 RPS6 RPS7 RPS8 RPS9 RPSA RTCB RTN4 RTRAF RUFY3 RUVBL1 S100A7 S100A8 S100A9 SAFB SANBR SART1 SCAPER SDK1 SEC13 SEC16A SEC31A SEMA4C SERPINB3 SF3B1 SF3B2 SF3B3 SFPQ SFRP1 SFXN3 SGPL1 SH3BGRL2 SIPA1L2 SIPA1L3 SKP1 SLC25A1 SLC25A11 SLC25A13 SLC25A22 SLC25A3 SLC25A4 SLC25A5 SLC25A6 SLC30A1 SLC4A8 SLIT1 SLIT2 SNPH SNRNP200 SNRNP40 SNRPB2 SNRPD2 SNRPD3 SNU13 SON SORBS1 SORBS2 SPECC1L SPIRE1 SPTAN1 SPTBN1 SPTBN2 SPTBN4 SRCIN1 SRGAP1 SRGAP2 SRP14 SRP9 SRRM1 SRRM2 SSBP1 SSH1 ST7 STAMBP STMN2 STOML2 STXBP1 SUB1 SUGP2 SVIL SYNE1 SYNGAP1 SYNM SYT1 SYT11 SYT7 TAF2 TAGLN3 TANC2 TBC1D10B TBC1D19 TCOF1 TCP1 THRAP3 THSD7A TJP1 TMA16 TMCC1 TMCC2 TMCC3 TMOD1 TMOD2 TMOD3 TOP1 TPGS1 TPM1 TPM3 TPM4 TRA2B TRIM21 TRIM28 TRIM3 TRIM71 TRIO TRIOBP TSR1 TTN TUBA1A TUBA1B TUBB TUBB2A TUBB2B TUBB3 TUBB4A TUBB4B TUFM TWF1 TWF2 TXN U2SURP UBA1 UBR4 UCHL1 USP27X USP5 VANGL2 VAPA VAPB VAT1 VCP VDAC1 VDAC2 VGF VIM VPS28 VPS4A VTA1 WASHC2A WDR1 WDR47 XPR1 XRCC1 XRCC5 XRCC6 YBX3 YME1L1 YWHAB YWHAE YWHAG YWHAH YWHAQ YWHAZ ZBTB43 ZC2HC1A ZCCHC17 ZNF593

Column: mmc7.xlsx-HCN1_wk3-gene
Caption: at a median FDR of 8.2e-4 (Figures 2A, 2B, S2A, S2B; Tables S5 and **S6**)  Table S6. Genoppi analysis results for the 19 IP-MS experiments that passed QC, related to Figure 2
Genes (619): ABAT ABLIM1 ABLIM2 ABLIM3 ACAT1 ACAT2 ACLY ACOT7 ACTB ACTBL2 ACTC1 ACTG1 ACTN4 ACTR10 ACTR1A ACTR2 ACTR3 ADD1 ADD2 ADD3 AFAP1 AFDN AGAP1 AGAP3 AKAP12 AKAP9 ALB ALDH18A1 ALDOA ANK2 ANK3 ANKRD28 ANXA2 AP2A1 AP2A2 AP2B1 AP2M1 ARF4 ARGLU1 ARHGAP21 ARID3A ARID3B ARL8A ARPC1A ARPC2 ARPC3 ARPC4 ARPC5 ARPC5L ARVCF ATP1A3 ATP2B1 ATP5F1A ATP5F1B ATP5F1C ATP5F1D ATP5MF ATP5MG ATP5PB ATP5PO ATP6V0A1 ATP6V1A ATP6V1B2 BASP1 BTBD10 C19orf53 C3 CACNA2D1 CALM1 CALML5 CAMK2B CAMK2D CAMK2G CAMKV CAMSAP3 CAND1 CANX CAPZA1 CAPZA2 CAPZB CARMIL3 CASK CCNY CCT2 CCT3 CCT4 CCT5 CCT6A CCT7 CCT8 CDC42 CDC42BPB CDC5L CDH2 CENPV CEP170 CFL1 CFL2 CHD9 CHMP2A CHMP4B CHMP5 CKAP4 CKAP5 CKB CLASP1 CLASP2 CLIP1 CLIP2 CLTB CLTC CMAS CNTFR CNTN1 CNTNAP1 CORO1C CORO2A CORO2B CRABP1 CRACD CRIP2 CRMP1 CTNNA2 CTNNB1 CTNNBL1 CTNND1 CTNND2 CTSD CTTN CWC15 DAPK1 DBN1 DCD DCLK1 DCTN1 DCTN2 DCX DDX17 DDX3X DDX5 DES DHX15 DHX9 DMTN DNM3 DOCK7 DPYSL2 DPYSL3 DPYSL5 DSG1 DSP DST DYNC1H1 DYNLL1 EDIL3 EEF1A2 EEF1G EEF2 EFHD2 EFTUD2 ELAVL3 ELAVL4 ENO1 EPB41 EPB41L1 EPB41L3 EPB41L5 EPHA5 ERC2 ERH FAM89B FARP1 FASN FAU FGF13 FLG2 FLII FLOT1 FLOT2 FMNL2 FMR1 FRYL FSCN1 FSD1 FTSJ3 FYN GABARAPL1 GABARAPL2 GANAB GAP43 GAPDH GDAP1 GDI1 GIT1 GLIPR2 GNA13 GNAI1 GNAI2 GNAI3 GNAO1 GNAQ GNAS GNAZ GNB1 GNB2 GNG2 GNL3 GPC2 GPRIN1 GRAMD1A GSTP1 GTF2I GTPBP4 H1-0 H1-10 H1-2 H1-4 H1-5 H2AC18 H2AC4 H2AX H2BC15 H3-4 H4C1 HCN1 HCN2 HCN3 HCN4 HIP1R HK1 HNRNPA0 HNRNPA1 HNRNPA2B1 HNRNPA3 HNRNPC HNRNPD HNRNPF HNRNPH1 HNRNPH2 HNRNPH3 HNRNPK HNRNPM HNRNPU HP1BP3 HSBP1 HSD17B10 HSD17B12 HSP90AA1 HSP90AB1 HSPA12A HSPA4L HSPA5 HSPA8 HSPA9 HSPD1 HSPE1 IDH1 IDH2 IGF2BP1 IGF2BP2 IGF2BP3 ILF2 ILF3 INA IQSEC1 ITM2C JAKMIP1 JAKMIP2 JUP KALRN KCTD16 KIDINS220 KIF21B KIF2A KIF5C KPNB1 KPRP KRAS KRT1 KRT10 KRT13 KRT14 KRT16 KRT17 KRT18 KRT2 KRT222 KRT3 KRT31 KRT5 KRT6A KRT77 KRT78 KRT8 KRT9 L1CAM LACTB LDHA LDHB LIG3 LIMA1 LIMCH1 LIN7A LIX1L LRPPRC LRRFIP1 LRRFIP2 LSAMP MACF1 MAP1A MAP1B MAP1LC3B MAP2 MAP4K4 MAP6 MAP7D1 MAPK8IP2 MAPK8IP3 MAPRE3 MAPT MARCKSL1 MARK1 MARK3 MATR3 MCCC2 MIA3 MPG MPRIP MRPL14 MTCL3 MTUS2 MYEF2 MYH10 MYH9 MYL12A MYL12B MYL6 MYL6B MYO18A MYO1B MYO1C MYO5A NACA NAP1L4 NAV1 NCAM1 NEFH NEFL NEFM NES NIPSNAP1 NOL12 NONO NOP16 NPM1 NRAS NRP1 NSF NSG1 NSG2 NTRK2 NUCLEOLIN OSBPL6 P2RX3 PAFAH1B3 PAK5 PALM PALM2AKAP2 PARP1 PCBP1 PCDHA11 PCDHB2 PCDHGB4 PCDHGB6 PCM1 PDCD6IP PDIA3 PDZD11 PEX5L PFKM PFN1 PGAM5 PGD PGK1 PHB1 PHB2 PI4KA PIP PKM PKP4 PLCB1 PLCB4 PLD3 PLEC PLEKHA5 PLEKHA6 PLEKHO1 PLXNA1 PLXNA3 PLXNA4 POTEF PPIA PPP1CA PPP1CB PPP1CC PPP1R12A PPP1R18 PPP1R9A PPP1R9B PPP2R1A PPP2R2A PRDX1 PRDX2 PRDX3 PRDX5 PRKACA PRKAR2A PRKDC PRKRA PRP4K PRPF19 PRPF8 PRPH PRSS1 PSMD11 PTN PTPRS PYGB PYGM RAB10 RAB11FIP2 RAB14 RAB1A RAB2A RAB35 RAB6B RAB7A RAC1 RAI14 RALA RALY RAP1A RAP2C RBBP6 RBM39 RBMX RHOC RPL10 RPL10A RPL11 RPL12 RPL13 RPL13A RPL14 RPL15 RPL17 RPL18 RPL18A RPL19 RPL21 RPL23 RPL23A RPL24 RPL26 RPL27A RPL28 RPL29 RPL3 RPL30 RPL31 RPL32 RPL35 RPL35A RPL36A RPL37A RPL38 RPL4 RPL6 RPL7 RPL7A RPL7L1 RPL8 RPL9 RPLP0 RPLP1 RPLP2 RPN1 RPS10 RPS11 RPS13 RPS14 RPS15 RPS15A RPS16 RPS17 RPS18 RPS19 RPS2 RPS20 RPS23 RPS24 RPS25 RPS26 RPS27A RPS29 RPS3 RPS3A RPS4X RPS4Y1 RPS5 RPS6 RPS7 RPS8 RPS9 RRP12 RTN4 RUFY3 S100A7 S100A9 SAFB SEMA4C SF3B1 SFPQ SFRP1 SH3BGRL2 SIPA1L2 SIPA1L3 SLC25A11 SLC25A13 SLC25A3 SLC25A4 SLC25A5 SLC25A6 SLC2A14 SLC4A8 SNCG SNRNP200 SORBS1 SORBS2 SPECC1 SPECC1L SPIRE1 SPTAN1 SPTBN1 SPTBN2 SPTBN4 SRC SRCIN1 SRRM1 SRRM2 ST13 STMN1 STMN2 STOML2 STXBP1 SVIL SYNE1 SYNM SYT1 SYT11 TAGLN3 TANC2 TBC1D10B TCOF1 TCP1 TJP1 TMA16 TMCC1 TMOD1 TMOD2 TMOD3 TNIK TOP1 TPM1 TPM3 TPM4 TRA2B TRIOBP TSR1 TUBA1A TUBA1B TUBB TUBB2A TUBB2B TUBB3 TUBB4A TUBB4B TUFM TWF1 UBA1 UCHL1 UQCRC2 USP27X VAMP2 VANGL2 VAT1 VAT1L VCP VDAC2 VDAC3 VGF VIM VPS35 VPS4A VTA1 WBP11 WDR1 WDR47 XRCC5 XRCC6 YME1L1 YWHAE YWHAG YWHAH YWHAQ YWHAZ ZC2HC1A ZCCHC17 ZNF593

Column: mmc7.xlsx-HCN1_wk4-gene
Caption: at a median FDR of 8.2e-4 (Figures 2A, 2B, S2A, S2B; Tables S5 and **S6**)  Table S6. Genoppi analysis results for the 19 IP-MS experiments that passed QC, related to Figure 2
Genes (561): ABAT ACLY ACOT7 ACTA1 ACTB ACTBL2 ACTG1 ACTN4 ACTR1A ACTR2 ACTR3 ADD1 ADD2 ADD3 AGAP1 AGAP3 AKAP9 ALB ALDH18A1 ALDOA ANK2 ANKRD28 ANXA2 AP2A1 AP2A2 AP2B1 AP2M1 AP2S1 AP3B2 AP3D1 AP3M1 APLP2 APP ARF1 ARF4 ARGLU1 ARID3A ARID3B ARPC1A ARPC2 ARPC3 ARPC4 ARPC5L ATAT1 ATP1A3 ATP1A4 ATP1B1 ATP2B1 ATP5F1A ATP5F1B ATP5F1C ATP5PO ATP6V1A BANF1 BASP1 BTBD10 C19orf53 C1QBP C1QC C3 CACNA2D1 CALM1 CAMK2B CAMK2D CAMK2G CAMKV CAPZA1 CAPZA2 CAPZB CCT4 CCT5 CCT7 CDC42 CDC42BPB CDC5L CDH2 CDSN CENPV CEP170 CFL1 CFL2 CHD9 CHMP1A CHMP1B CHMP2A CHMP3 CHMP4B CHMP5 CHRNA3 CKAP4 CKAP5 CKB CLASP1 CLASP2 CLIP1 CLIP2 CLIP4 CLTB CLTC CMAS CNTN1 CORO1C CORO2A CORO2B CRABP1 CRMP1 CS CTNNA2 CTNNB1 CTNND1 CTNND2 CTTN CWC15 DBN1 DCD DCLK1 DCTN1 DCTN2 DCX DDX41 DDX56 DLAT DLG5 DOCK7 DPYSL2 DPYSL3 DPYSL4 DPYSL5 DSC1 DSG1 DSP DST DSTN DYNC1H1 DYNLL1 DYNLL2 EDIL3 EEF1A2 EFHD2 ELAVL2 ELAVL3 ELAVL4 ENO1 EPB41 EPB41L1 EPB41L3 EPB41L5 EPHA5 ERC1 FABP5 FAM167A FAM171A2 FAM89B FARP1 FASN FAU FLG2 FLII FLOT2 FMNL2 FMR1 FRY FRYL FSCN1 FSD1 FXR2 GAP43 GAPDH GDI1 GNAI1 GNAI2 GNAO1 GNAQ GNB1 GNB2 GNG2 GNL2 GNL3 GPC2 GRB2 GRN GSTP1 GTF2I H1-0 H1-10 H1-2 H1-3 H1-5 H2AC7 H2AZ1 H2BC15 H3-4 H4C1 HCN1 HCN2 HCN3 HCN4 HIP1R HK1 HLA-C HNRNPC HNRNPD HNRNPH1 HNRNPK HNRNPM HNRNPU HP1BP3 HSP90AA1 HSP90AB1 HSPA12A HSPA5 HSPA8 HSPA9 HSPD1 IDH1 IDH2 IGF2BP1 IGF2BP2 IGF2BP3 IGFBP5 ILF2 ILF3 INA ITM2C JAKMIP1 JAKMIP2 JAKMIP3 JUP KCTD7 KHDRBS3 KIDINS220 KIF21B KIF2A KIF5C KIRREL3 KPRP KRAS KRT1 KRT10 KRT14 KRT15 KRT16 KRT17 KRT19 KRT2 KRT4 KRT5 KRT6A KRT6B KRT6C KRT72 KRT77 KRT78 KRT8 KRT80 KRT9 L1CAM LACTB LIG3 LIMA1 LRCH4 LRRC59 LRRFIP2 LZTS1 MACF1 MAP1B MAP1LC3A MAP1LC3B MAP2 MAP3K4 MAP6 MAP7 MAP7D1 MAPK8IP3 MAPT MARCKS MARK1 MARK2 MARK3 MATR3 MCCC2 MDH2 MDK MIA3 MIB1 MOAP1 MPG MPRIP MRPL14 MRPL15 MRPL22 MRPL33 MRPS12 MTCL3 MTUS2 MYH10 MYH9 MYL12A MYL6 MYL6B MYO18A MYO1B MYO1C MYO5A MYO5B NAT10 NCAM1 NEFH NEFL NEFM NES NIPSNAP1 NOP16 NPM1 NRP1 NSF NSG1 NSG2 NTRK2 NUCLEOLIN OSBPL6 P2RX3 PABPC1 PABPC4 PAFAH1B3 PALM PCBP1 PCDHA4 PCDHB15 PCDHB2 PCDHGB4 PCDHGB6 PCM1 PCMT1 PDIA3 PEX5L PFN1 PFN2 PGK1 PHB1 PHB2 PIP PKM PLCB1 PLCB4 PLD3 PLEC PLEKHA5 PLEKHO1 PLPPR1 PLXNA4 POTEF POTEJ PPIA PPP1CC PPP1R12A PPP1R9A PPP1R9B PPP6R2 PRDX1 PRDX2 PRDX5 PRKACB PRKAR1A PRKAR2A PRKAR2B PRKRA PRP4K PRPF8 PRPH PRSS1 PTN PTPRO PTPRS PYGB RAB11FIP2 RAB14 RAB1A RAB2A RAB3C RAB4B RAB5C RAB6A RAB7A RABL6 RAI14 RALA RASAL2 RBBP6 RBFA RBM39 REPS1 RHOC RP9 RPL10 RPL10A RPL11 RPL12 RPL13 RPL13A RPL14 RPL15 RPL17 RPL18 RPL18A RPL19 RPL21 RPL22 RPL23 RPL23A RPL24 RPL26 RPL27 RPL27A RPL28 RPL29 RPL3 RPL30 RPL31 RPL32 RPL34 RPL35 RPL35A RPL36 RPL36A RPL37A RPL38 RPL4 RPL6 RPL7 RPL7A RPL7L1 RPL8 RPL9 RPLP0 RPLP1 RPLP2 RPS10 RPS11 RPS13 RPS14 RPS15 RPS15A RPS16 RPS17 RPS18 RPS19 RPS2 RPS20 RPS23 RPS24 RPS25 RPS26 RPS27A RPS29 RPS3 RPS3A RPS4X RPS4Y1 RPS5 RPS6 RPS7 RPS8 RPS9 RRP12 RTN1 RTN3 RTN4 S100A7 SAFB SCN5A SCRN1 SEC31A SERPINB12 SFRP1 SH3BGRL2 SKP1 SLC25A11 SLC25A13 SLC25A3 SLC25A4 SLC25A5 SLC25A6 SLX9 SMC3 SNCG SNPH SORBS1 SPECC1L SPTAN1 SPTBN1 SPTBN2 SRCIN1 SRP14 SRP9 SRRM1 SRRM2 STMN1 STOML2 STX1B STXBP1 SVIL SYNE1 SYNM SYT11 TANC2 TBC1D10B TCOF1 TCP1 TFAM TFG THSD7A TMA16 TMCC1 TMCC2 TMCC3 TMEM132A TMOD1 TMOD2 TMOD3 TNIK TOP1 TPI1 TPM1 TPM3 TPM4 TRIM21 TSG101 TSR1 TUBA1A TUBA1B TUBB TUBB2B TUBB3 TUBB4A TUFM TXN UBA1 UCHL1 USP27X VAMP2 VAT1 VCP VDAC2 VGF VIM VPS4A VTA1 WBP11 WDR1 WDR47 XPR1 YME1L1 YWHAE YWHAG YWHAH YWHAQ YWHAZ ZC2HC1A ZCCHC17 ZNF593
